Source: Rummagene, which extracts columns of genes from supplementary tables. Genes are given as human symbols even where the study used another organism, and not in the table's order.

Genes (33): IL1B, MMP9, JAK1, RAF1, CDC42, RAC1, MAPK1, APP, IL6, NFKB1, HSP90AA1, ESR1, SRC, CASP3, TNF, MDM2, AKT1, MAPK8, MAP2K1, ERBB2, EGFR, STAT3, MAPK14, PIK3CD, PIK3CA, BCL2L1, GSK3B, AKT2, JAK2, PRKACA, TLR4, RPS6KB1, MAPT
Column: Data_Sheet_1.docx-9-Symbol
Caption: following the instructions on the ServicebioRT Enzyme Mix kit. The primers are described in **Supplementary Table S1**  Click here for additional data file

Paper: PMC10702756
